Gene lists read by software from the paper's tables and supplementary files (Rummagene). Names were converted to human gene symbols, whatever the organism studied; row order is not kept.

Genes (18): ERCC1, PLSCR4, KLF4, MRPL43, PHLPP2, MET, FOXO4, TPX2, ULK1, ZNF549, MEGF6, HSPA5, TRAF6, CCND1, DLG2, PDHB, CEP55, CASP3
Column: gkab1256.nxml--Target
Caption: ‘cancer’, and ‘miRNA’ on PubMed reveal over 900 publications. We examined the most recent **2**  The summary of recent publications reporting functions of miRNAs in HCT116 cellsbeta-CateninFOXO4c-MetPLSCR4ULK1LUCAT-1MEGF6BCL-2SurvivinMYC, FSCN1ADAM17, K-Ras, XPO5, SETKLF4linc00460TRAF6PHLPP2MRPL43DLG2PDHBCCND1ZNF549HSPA5ERCC1PFKB3CASP3TPX2lncASPRCEP55

Paper: PMC8789053
